Source: Rummagene, which extracts columns of genes from supplementary tables. Genes are given as human symbols even where the study used another organism, and not in the table's order.

Genes (5): MITF, PRPF6, RLBP1, RPE65, TJP1
Column: ijms-23-09049.nxml--Antibodies
Caption: Cruz Biotechnology, Santa Cruz, CA, USA and mouse anti-Collagen IV (1:100, Abcam) (Appendix B, **Table A1**)  List of primary antibodiesZO-1PRPF6MITFCRALBPRPE65TyrosinaseEzrinNa+/K+-ATPaseCollagen IV

Paper: PMC9409096
